Paper: PMC6438570 (part 2 of 3)
Source: Rummagene, which extracts columns of genes from supplementary tables. Genes are given as human symbols even where the study used another organism, and not in the table's order.

Column: pone.0214198.s002.xls-G3_Red_vs_Control-Unnamed_3
Caption: **S2 Table**  List of significantly differentially expressed transcripts in the ASD group and in each subgroup compared to the unaffected control group.(XLS)  Click here for additional data file
Genes (1618): AASDHPPT ABHD5 ABI2 ABL1 ABLIM1 ABTB1 ACACA ACACB ACADSB ACAP2 ACAP3 ACKR4 ACOX1 ACSL4 ACSM2B ACTG2 ACTR3 ACY1 ADAM10 ADAM15 ADCY1 ADD3 ADHFE1 ADNP2 ADO ADORA2A AFF4 AFG2B AGFG1 AGO2 AGPAT1 AHSA1 AIMP1 AK9 AKAP13 AKAP14 AKIRIN2 ALDH1B1 ALG11 ALG13 ALG14 ALG3 ALG5 ALKBH5 ALMS1 ALOX5 ALPK1 ALS2CL AMD1 ANAPC15 ANGEL1 ANGEL2 ANKRD28 ANKRD29 ANKRD39 ANKS6 ANO6 ANP32E ANXA2R AOAH AP1B1 AP2S1 AP3S1 AP4S1 APBA1 APBB1 APBB3 APOA1 APOLD1 APPBP2 APPL1 ARAP3 ARF3 ARFGEF1 ARG1 ARHGAP23 ARHGAP27 ARHGAP30 ARHGDIA ARID4B ARL5B ARL6IP6 ARMC8 ARMCX3 ARMCX5 ARPC1A ARRDC3 ASB1 ASB8 ASCL1 ASPHD2 ASS1 ASXL1 ATAD2 ATF5 ATF6 ATG12 ATP1B3 ATP2C1 ATP5F1B ATP5F1C ATP5IF1 ATP5MC2 ATP5MC3 ATP5PO ATP6V0A1 ATP6V1A ATP7B ATP9A AZI2 AZU1 B3GALT6 B3GLCT BACE1 BACH1 BAG5 BAK1 BAZ1B BAZ2B BBOF1 BBS2 BBX BCAN BCAP29 BCAT1 BCL10 BCL11A BCLAF1 BDH1 BDH2 BEX3 BHLHE40 BID BIRC2 BLOC1S1 BLTP3B BLVRA BLVRB BLZF1 BNIP2 BPGM BRCA2 BRD2 BRD3 BRI3 BRK1 BRMS1 BROX BSDC1 BSPRY BTBD19 BTBD2 BTBD7 BTF3L4 BTG1 BZW1 C11orf68 C11orf71 C11orf96 C12orf60 C14orf132 C1D C1GALT1 C1GALT1C1 C1orf50 C1orf52 C1orf56 C1orf74 C2CD3 C2orf68 C2orf69 C2orf72 C5 C6orf120 CACNA2D2 CACNA2D3 CACTIN CAD CALCOCO1 CAMK2D CAMKMT CAMLG CAMSAP1 CAMSAP2 CAMTA1 CAND1 CANX CAPNS1 CAPRIN1 CAPZB CARNMT1 CASP7 CAT CCDC167 CCDC24 CCDC47 CCDC50 CCDC86 CCDC88A CCDC93 CCL7 CCM2 CCNA2 CCNC CCNJ CCNL1 CCNY CCT4 CCT6A CD109 CD160 CD28 CD38 CD40 CD69 CD83 CDC123 CDC25B CDC42 CDC42EP3 CDC73 CDIPT CDK5R2 CDKL5 CDS2 CEACAM19 CEBPZOS CELF5 CENATAC CENPC CENPE CENPN CENPW CEP43 CEP68 CEP95 CEPT1 CERS6 CHCHD1 CHD4 CHD9 CHKA CHKB CHMP6 CHTOP CIAO2A CIB2 CIBAR1 CIBAR2 CIP2A CISD1 CKAP2L CKLF CLASP1 CLDN10 CLIP3 CLK4 CLN8 CLNK CLNS1A CLOCK CLP1 CLPTM1 CMC2 CNIH1 CNNM1 CNNM4 CNOT2 CNOT3 CNRIP1 CNST CNTNAP2 COASY COL27A1 COMMD10 COMMD5 COPB2 COPS2 COPZ2 COQ8A COX11 COX14 COX15 COX19 COX20 COX6A1 COX6B1 COX7B COX7B2 CPSF7 CRABP1 CRBN CREB3L2 CREBZF CRELD1 CREM CRLS1 CRY1 CSAD CSF3 CSKMT CSNK1A1 CSNK2B CSPG5 CSRNP2 CSTF2 CSTF3 CTBP1 CTBS CTDP1 CTDSP2 CTF1 CTSC CUL1 CUL9 CUTC CWC15 CYB561A3 CYB5D1 CYB5R4 CYBB CYBRD1 CYP2J2 CYP3A4 CYP4F3 CYRIB CYTH3 CYTIP DAPK1 DAZAP2 DCAF16 DCAF5 DCAF7 DCBLD2 DCP1A DCT DCTD DCTN6 DCUN1D1 DCUN1D3 DDA1 DDAH2 DDT DDX1 DDX17 DDX19A DDX19B DDX28 DDX6 DDX60L DECR1 DENND11 DEPDC1 DERA DEXI DHFR DHX38 DIMT1 DLG1 DLGAP4 DLGAP5 DMAC1 DNAJB12 DNAJC24 DNAJC3 DNAJC30 DNHD1 DNTTIP2 DOCK4 DOHH DOK4 DOK7 DOP1A DPEP2 DPM1 DPP7 DRAM2 DRC4 DRC5 DSE DSG2 DST DSTYK DTNBP1 DTX1 DUSP11 DUSP18 DUSP5 DVL3 DYNLT1 DZIP3 EBF1 ECE2 ECHDC2 ECM2 ECSCR EDN1 EEA1 EEF1E1 EEF2K EEIG1 EGLN2 EGR3 EHMT1 EIF2AK2 EIF2D EIF2S1 EIF3B EIF5 EIF5A EIF5A2 ELAC1 ELAC2 ELK3 ELOA ELOB ELP4 EMC3 EML4 ENAH ENO2 ENOPH1 EP300 EPC1 EPG5 EPHA2 EPHB2 EPM2AIP1 EPPIN EPS15L1 EPS8L2 ERCC3 ERCC4 ERF ERFE ERGIC1 ERGIC2 ERO1A ERO1B ERP44 ERRFI1 ERV3-1 ESF1 ESYT2 ETFA ETNK1 ETV2 EVA1C EVL F2RL1 F8 FABP1 FAF2 FAH FAM110B FAM114A2 FAM117A FAM133B FAM13B FAM162A FAM177A1 FAM20B FAM216A FAM220A FAM221A FAM91A1 FAXDC2 FBXL12 FBXL20 FBXO28 FBXO3 FBXO34 FBXW11 FCGBP FCGR2B FCGRT FCMR FCN3 FEM1B FER FGA FGFR1 FGFR1OP2 FIBP FIG4 FIP1L1 FKBP14 FMNL2 FMNL3 FN1 FNBP4 FNDC3B FNIP1 FNTA FOXJ2 FOXK1 FOXK2 FOXO3 FST FUS FYRD1 G3BP1 GABARAP GABBR2 GABPA GABRB1 GAL GANC GARIN5A GAS2L3 GAS6 GATAD1 GATAD2B GBP2 GCA GCSH GDAP2 GDE1 GDF15 GDPD5 GEN1 GET3 GET4 GFER GGCT GGCX GGN GIGYF1 GINS3 GLI3 GLIPR1 GLIPR2 GLOD4 GLRX GLS GLTP GLUD1 GM2A GMEB2 GNAI1 GNAS GNE GNG2 GNPDA1 GOLGA2 GORAB GOSR1 GOSR2 GP2 GPAA1 GPALPP1 GPCPD1 GPLD1 GPR137 GPX3 GPX4 GPX8 GRAMD1B GRB2 GRIA2 GRIK2 GSPT1 GSR GSTO2 GTF2A1 GTF2A2 GTF2B GTF2E2 GTF2H1 GTF3C4 GTPBP2 GUK1 GYPE H1-0 HAPSTR1 HBEGF HDAC9 HEBP1 HERC3 HEXIM2 HGH1 HIC1 HINFP HIP1 HLA-DPA1 HLA-DQB1 HLA-G HMGA1 HMGCL HMGN2 HMGXB4 HMOX2 HMX1 HNRNPA3 HNRNPD HNRNPH3 HNRNPR HNRNPU HNRNPUL2 HOOK3 HOXD11 HPS4 HRK HSBP1 HSD17B8 HSP90B1 HSPA14 HSPA4 HSPA8 HSPB7 HTR2B ICE1 IDH2 IDH3A IDS IER3IP1 IER5 IFI30 IFI44L IFT88 IGF2BP1 IGFBP2 IGFBP5 IGFBPL1 IGIP IL15 IL1R1 IL23A ILF3 ING3 INHBA INIP INO80 IP6K1 IPO11 IPO9 IQCN IQGAP2 IREB2 IRF2 IRF2BP2 IRF6 IRX5 ISCA1 ISCA2 ISG15 ITCH ITFG1 ITGA2 ITGA7 ITGAM ITIH3 ITPKB ITPRIPL2 ITSN2 JAG2 JAK1 JAM3 JCAD JDP2 JKAMP JPT1 JPT2 KANK1 KAT8 KATNBL1 KBTBD2 KCNC4 KCNN4 KCTD13 KCTD20 KCTD21 KCTD4 KCTD5 KDM4C KDM5A KDM6A KHDC4 KIAA0930 KIAA1549L KIF13B KIF1A KIF9 KIFC3 KIN KLB KLF12 KLF6 KLHL11 KLHL14 KLHL24 KLHL42 KLHL5 KLHL6 KLRC2 KPNA2 KPNA4 KPNA5 KRR1 KRT18 KRTCAP2 KTN1 L3HYPDH LAMP5 LANCL2 LAP3 LARP1 LCOR LCP1 LDHA LETMD1 LGALS14 LGALS3 LHPP LIAS LIPG LMBRD1 LMCD1 LOC728392 LOC728743 LPL LRIF1 LRP2 LRP5 LRP6 LRRC36 LRRC40 LRRC49 LRRC71 LSM3 LTC4S LTV1 LUC7L3 LXN LYPD6 M6PR MAD1L1 MAGEF1 MAGI1 MAGOHB MAIP1 MAN1A1 MAN1B1 MAOA MAP2K3 MAP2K6 MAP3K13 MAP3K2 MAP3K20 MAP4K5 MAPK1IP1L MAPK6 MAPK9 MAPKAP1 MAPT MARK1 MASP2 MAT2B MAX MBIP MBNL1 MBNL3 MBP MCFD2 MCM8 MCRS1 MCU MCUB MCUR1 MECP2 MED12 MED13 MED27 MED4 MEDAG MEF2C MEI1 MEIS2 METTL21A MEX3A MFAP3 MFAP3L MGAT3 MIB2 MICU2 MICU3 MIDEAS MIER1 MINDY2 MIX23 MKNK1 MLLT10 MLLT6 MLX MMAA MMADHC MMP15 MMP9 MMS19 MNAT1 MOBP MPLKIP MPZL1 MRC2 MRPL12 MRPL13 MRPL14 MRPL2 MRPL21 MRPL27 MRPL30 MRPL42 MRPL45 MRPL46 MRPL54 MRPS10 MRPS11 MRPS18C MRPS21 MRPS24 MRPS28 MRS2 MSL1 MST1 MT1F MTA1 MTAP MTF1 MTHFS MTMR10 MTMR12 MTMR2 MTOR MTRF1L MTX2 MUC5AC MUTYH MXD1 MYADM MYCN MYD88 MYL1 MYL4 MYL6 MYOG MYORG NAA25 NAA50 NACA NAIP NAP1L1 NAP1L5 NASP NBAS NCAPH NCBP2AS2 NCF4 NCOA3 NDRG2 NDRG3 NDUFAB1 NDUFAF7 NDUFB4 NECTIN3 NEDD9 NEK9 NEMP2 NET1 NETO2 NFAT5 NFATC1 NFATC4 NFIC NFIL3 NFYA NHLRC2 NIBAN1 NID1 NIFK NIPAL1 NIPSNAP3A NKG7 NME3 NMT1 NOL12 NOL4L NOM1 NPC1L1 NPEPL1 NPFF NPTN NR1D1 NR2F2 NR4A3 NRAP NRBP1 NRDE2 NSD3 NSF NSL1 NSMAF NSUN4 NT5C3A NUDC NUDCD3 NUDT1 NUDT11 NUDT13 NUFIP1 NUFIP2 NUMA1 NUP210 NUP62 NUP98 NUS1 OCIAD1 ODR4 OGN OGT OMG OPHN1 OPRK1 OSBP OSGIN2 OSTF1 P2RX5 P2RY11 PAFAH1B1 PAICS PAK4 PAPOLA PAPPA PARL PARP1 PARP8 PATJ PAWR PCBP2 PCDH8 PCF11 PCGF3 PCGF5 PDCD6 PDCD6IP PDCL PDE4B PDE4DIP PDE6D PDE6G PDLIM5 PDP1 PDPK1 PDS5A PDXK PDZD11 PDZD8 PEBP1 PEPD PER1 PER3 PEX5 PFDN6 PFKFB2 PGF PGGT1B PGLS PGRMC1 PHF13 PHF20L1 PHF3 PHKB PHLPP2 PHYKPL PIANP PIAS1 PICALM PIGG PIK3R2 PIKFYVE PIM1 PIN1 PINK1 PIP5K1A PITHD1 PKNOX1 PKNOX2 PLAGL2 PLCG1 PLEKHA8 PLIN5 PLK4 PLN PLPP3 PLXNA3 PML PMPCA PNO1 PNPT1 POGLUT1 POGLUT3 POGZ POLI POLR1A POLR1F POMP POPDC3 POR POU2F2 PPIA PPIF PPM1E PPOX PPP1R10 PPP1R12B PPP1R2 PPP1R3A PPP1R3E PPP1R9B PPP2CA PPP2R3C PPP2R5C PPP2R5E PPP4R2 PPP6R1 PPP6R2 PPP6R3 PPT1 PRDM11 PREP PRKAA1 PRKAR2B PRKCG PRKCSH PRKD3 PRMT1 PRORP PROSER2 PRP4K PRPF31 PRR13 PRR3 PRRC1 PRRT2 PRSS23 PRXL2A PSEN2 PSG8 PSIP1 PSMA1 PSMA2 PSMA5 PSMB10 PSMB2 PSMB9 PSMC1 PSMC2 PSMC3 PSMC4 PSMC5 PSMD12 PSMD3 PSMD5 PSME2 PSME3IP1 PTCD3 PTCH1 PTGDS PTGES3L-AARSD1 PTGR1 PTGR3 PTK2 PTP4A1 PTPA PTPMT1 PTPN1 PTPN2 PTPN3 PTPN4 PTPRB PTPRC PTPRG PUDP PWP1 PWWP2A QKI QPRT RAB11FIP2 RAB11FIP3 RAB18 RAB1A RAB22A RAB25 RAB27A RAB40B RAB4A RAB5B RAB5IF RABIF RABL3 RAD50 RAD51C RAF1 RALBP1 RALGAPA1 RALGPS2 RANBP6 RAPGEF2 RASGRP1 RASSF6 RASSF8 RB1 RBBP6 RBM12 RBM17 RBM33 RBM5 RBP3 RCC2 RCCD1 RCOR1 RDH11 REL RERE RETREG2 REV3L REX1BD RFK RFX7 RFXAP RGS3 RHNO1 RHOBTB2 RIGI RIMOC1 RIOK1 RIOX2 RIPOR3 RIT1 RMDN1 RMND5B RNF111 RNF114 RNF135 RNF139 RNF141 RNF145 RNF146 RNF20 RNF213 RNF6 ROBO1 ROM1 RP9 RPAIN RPIA RPL10A RPL13 RPL22 RPL31 RPL7L1 RPP30 RPS12 RPS19 RPS21 RPS23 RPS24 RPS25 RPS6 RPUSD1 RSRC2 RSU1 RTCB RTL8C RUBCN RUFY2 RUMY2 RUNX1T1 RUNX2 RXRA SAFB2 SAP18 SAR1A SAR1B SBNO1 SCCPDH SDAD1 SDC3 SEC13 SEC22C SEC24A SEC24B SECISBP2 SELENOK SELENON SEMA4D SEMA4G SEPHS1 SEPSECS SERINC1 SERINC3 SERPINA3 SERPINB8 SERPINB9 SERPINC1 SERPINE2 SERPINE3 SERPINH1 SET SF3B1 SF3B2 SFPQ SGMS1 SGO2 SH3D19 SH3GLB1 SH3RF1 SHB SHCBP1L SHISA4 SHROOM1 SIK3 SIPA1 SLC16A4 SLC1A4 SLC23A2 SLC25A25 SLC25A26 SLC25A36 SLC25A40 SLC25A46 SLC25A51 SLC25A6 SLC26A5 SLC30A9 SLC35A3 SLC35B2 SLC35E2B SLC35G2 SLC36A1 SLC38A4 SLC46A1 SLC47A1 SLC6A13 SLC71A1 SLC71A2 SLC7A1 SLCO4A1 SLF2 SLITRK2 SLITRK3 SMAD4 SMAD7 SMARCE1 SMC1A SMC3 SMC5 SMG7 SMG9 SMIM12 SMOC2 SMOX SMU1 SNAPC2 SNIP1 SNRPD1 SNRPD3 SNX1 SNX10 SNX12 SNX5 SNX8 SOCS3 SORBS2 SORD SOX12 SOX4 SP3 SPART SPATA33 SPHK1 SPHK2 SPIN1 SPON1 SPRED2 SPRY4 SPSB3 SPTLC1 SPTLC2 SQOR SREK1IP1 SRGAP2C SRP19 SRP9 SRR SRRT SRSF10 SRSF11 SRSF3 SRSF4 SRSF5 SSBP3 ST3GAL6 STAM2 STAT5B STC2 STK17A STK24 STK4 STN1 STRBP STT3B STUM STXBP5L SUCLG1 SUMO1 SUPT6H SUPV3L1 SV2B SYAP1 SYNCRIP SYNE1 SYNE2 SYNGR1 SYPL1 SYTL3 TAF10 TAF11 TAF1B TAF1D TAMM41 TASOR TASOR2 TATDN3 TBC1D10A TBC1D10B TBC1D17 TBXT TCEAL9 TCP11L1 TEAD4 TENT5A TERF1 TES TEX10 TEX264 TFDP2 TGFBI TGIF2 THAP9 THEM4 THOC2 THOC3 THRAP3 TIAL1 TICAM2 TIMM10B TIMM9 TIMP2 TIRAP TK2 TLR4 TLX1 TM9SF2 TM9SF3 TM9SF4 TMC6 TMC7 TMCC1 TMED4 TMED5 TMED8 TMEM108 TMEM139 TMEM167B TMEM168 TMEM184B TMEM198 TMEM205 TMEM219 TMEM245 TMEM248 TMEM254 TMEM259 TMEM38A TMEM42 TMEM50B TMEM59 TMEM64 TMEM9B TNFAIP3 TNFRSF25 TNFSF10 TNNI3 TNPO1 TNPO3 TNRC18 TOLLIP TOMM40 TOR1AIP1 TOR1AIP2 TOX TP53BP2 TPMT TPR TPST1 TRA2A TRA2B TRAF6 TRAFD1 TRAM1 TRAPPC13 TRAPPC2L TRDMT1 TRDN TRIB1 TRIM13 TRIM27 TRIM31 TRIM33 TRIM4 TRIM5 TRIO TRIP4 TRIP6 TRIT1 TRPC5OS TRPC6 TRPM4 TRUB1 TSC22D1 TSLIG1 TSPAN12 TSPAN31 TSPO TSPOAP1 TSR2 TSSK4 TST TTC14 TTC17 TTC28 TUBA1A TUBA4A TUBB2A TUT7 TXLNA TXNDC9 TYW5 UBA3 UBAP1 UBAP1L UBD UBE2A UBE2D2 UBE2D3 UBE2K UBOX5 UBR1 UBXN1 UBXN2A UGGT2 ULK3 UNC50 UPF1 UPF3A UPP2 UPRT UQCR10 UQCR11 UQCRFS1 URM1 UROD USF3 USP15 USP21 USP22 USP25 USP34 USP36 USP38 USP4 USP42 USP47 USP5 USP6NL USP7 USP8 USP9X UTP15 UTP3 UXT VAMP2 VAPA VAPB VIRMA VKORC1L1 VMA12 VMP1 VOPP1 VPS35 VPS35L VPS4A VPS52 VSTM4 VTA1 VTN WASHC1 WBP11 WBP1L WBP2 WDR1 WDR26 WDR3 WDR33 WDR37 WDR43 WDR64 WDR72 WDR73 WDR91 WHR1 WIPF2 WIPI2 WTAP WWC3 WWP1 XG XPC XPNPEP1 XPNPEP3 XPO7 XPR1 XRCC1 XRCC5 XRN2 YJU2 YLPM1 YME1L1 YTHDF2 YY1 YY1AP1 ZBTB10 ZBTB11 ZBTB20 ZBTB4 ZBTB44 ZC3H14 ZC3H7A ZC3HAV1 ZCCHC17 ZCCHC4 ZDHHC16 ZDHHC17 ZDHHC4 ZDHHC6 ZEB1 ZFAND6 ZFP62 ZFP90 ZKSCAN1 ZKSCAN5 ZMAT5 ZMIZ1 ZMYM6 ZMYND8 ZNF106 ZNF124 ZNF146 ZNF189 ZNF197 ZNF202 ZNF217 ZNF219 ZNF23 ZNF232 ZNF24 ZNF25 ZNF250 ZNF254 ZNF280B ZNF287 ZNF322 ZNF326 ZNF335 ZNF337 ZNF354A ZNF407 ZNF433 ZNF451 ZNF468 ZNF471 ZNF507 ZNF512 ZNF513 ZNF516 ZNF532 ZNF557 ZNF566 ZNF585A ZNF609 ZNF616 ZNF639 ZNF644 ZNF652 ZNF672 ZNF691 ZNF711 ZNF718 ZNF721 ZNF740 ZNF747 ZNF764 ZNF785 ZNF814 ZNFX1 ZPBP ZSWIM8 ZUP1

Column: pone.0214198.s002.xls-G3_Red_vs_Control-Unnamed_10
Caption: **S2 Table**  List of significantly differentially expressed transcripts in the ASD group and in each subgroup compared to the unaffected control group.(XLS)  Click here for additional data file
Genes (1418): AARSD1 AASDHPPT ABHD5 ABI2 ABL1 ABLIM1 ABTB1 ACACA ACACB ACADSB ACAP2 ACAP3 ACIN1 ACOT12 ACOX1 ACSL4 ACTG2 ADAM15 ADCY1 ADD3 ADNP2 ADO ADORA2A AFF4 AFG2B AGFG1 AGPAT1 AHSA1 AIMP1 AKAP13 AKAP14 AKIRIN2 ALDH1B1 ALG13 ALG14 ALG3 ALG5 ALKBH5 ALMS1 ALOX5 ALPK1 ALS2CL AMD1 AMZ2 ANAPC15 ANGEL1 ANGEL2 ANKRD28 ANKRD39 ANKS6 ANO6 ANP32E ANXA2R AOAH AP1B1 AP2S1 AP4S1 APBB1 APBB3 API5 APOA1 APOLD1 APPBP2 APPL1 ARAP3 ARF3 ARFGEF1 ARG1 ARHGAP30 ARHGDIA ARID4B ARL5B ARL6IP6 ARMC8 ARMCX3 ARPC1A ARRDC3 ASB1 ASB8 ASPHD2 ASS1 ASXL1 ATAD2 ATF5 ATF6 ATF7IP2 ATG12 ATP1B3 ATP2C1 ATP5F1B ATP5F1C ATP5IF1 ATP5MC2 ATP5MC3 ATP5PO ATP6V0A1 ATP6V1A ATP7B ATP9A AZI2 AZU1 B3GALT6 B3GLCT B4GALT5 BACE1 BACH1 BAG5 BAK1 BAZ1B BBOF1 BBS2 BBX BCAP29 BCAT1 BCL10 BCL11A BCLAF1 BDH1 BDH2 BHLHE40 BID BIRC2 BLOC1S1 BLVRA BLVRB BLZF1 BPGM BRCA2 BRD2 BRI3 BRK1 BRMS1 BROX BSDC1 BSPRY BTBD2 BTBD7 BTF3L4 BZW1 C11orf68 C11orf71 C14orf132 C1D C1GALT1C1 C1orf50 C1orf52 C1orf56 C2CD3 C5 C6orf120 CACNA2D2 CACNA2D3 CACTIN CAD CALCOCO1 CAMK2D CAMKMT CAMLG CAMSAP1 CAMSAP2 CAMTA1 CAND1 CANX CAPNS1 CAPRIN1 CAPZB CARNMT1 CASP7 CAT CCDC167 CCDC24 CCDC47 CCDC50 CCDC86 CCDC88A CCDC93 CCL7 CCM2 CCNA2 CCNC CCNJ CCNL1 CCNY CCT4 CCT6A CD109 CD160 CD28 CD38 CD40 CD69 CD83 CDC123 CDC25B CDC42 CDC42EP3 CDIPT CDK5R2 CDKL5 CEACAM19 CELF5 CENATAC CENPC CENPE CENPN CENPW CEP43 CEP68 CEPT1 CERS2 CERS6 CHCHD1 CHD2 CHD4 CHD7 CHD9 CHKA CHMP6 CHTOP CIAO2A CIB2 CIBAR1 CIBAR2 CIP2A CISD1 CKAP2L CLDN10 CLIP3 CLK4 CLN8 CLNS1A CLOCK CLP1 CMC2 CNIH1 CNNM1 CNNM4 CNOT2 CNOT3 CNRIP1 CNST CNTNAP2 COA1 COASY COMMD10 COMMD5 COPB2 COPS2 COPZ2 COQ8A COX11 COX14 COX19 COX6A1 COX6B1 COX7B COX7B2 CRABP1 CRBN CREB3L2 CREBBP CREBZF CRELD1 CREM CRLS1 CRY1 CSAD CSF3 CSNK1A1 CSNK2B CSPG5 CSRNP2 CSTF2 CSTF3 CTBP1 CTBS CTDP1 CTDSP2 CTF1 CTSC CUL1 CWC15 CYB561A3 CYB5D1 CYB5R4 CYBB CYBRD1 CYP1B1 CYP2J2 CYP4F3 CYRIB CYTH3 CYTIP DAPK1 DAZAP2 DCAF5 DCAF7 DCAKD DCBLD2 DCP1A DCT DCTD DCTN6 DCUN1D1 DCUN1D3 DDA1 DDAH2 DDT DDX1 DDX17 DDX19A DDX19B DDX28 DECR1 DENND11 DERA DEXI DHFR DHX38 DLG1 DLGAP4 DLGAP5 DMAC1 DNAJB12 DNAJC24 DNAJC3 DNAJC30 DNHD1 DNTTIP2 DOCK4 DOHH DOK4 DOK7 DOP1A DPEP2 DPM1 DPP7 DPYD DRAM2 DRC4 DRC5 DSG2 DST DSTYK DTNBP1 DTX1 DUSP11 DUSP18 DUSP5 DVL3 DYNLT1 DZIP3 EBF1 ECE2 ECHDC2 ECM2 ECSCR EDN1 EEA1 EEF1E1 EEIG1 EGR3 EIF2AK2 EIF2S1 EIF3B EIF5 EIF5A EIF5A2 ELAC1 ELAC2 ELK3 ELOA ELOB ELP4 EMC3 ENAH ENO2 ENOPH1 EP300 EPC1 EPG5 EPHB2 EPPIN EPS15L1 EPS8L2 ERCC3 ERF ERFE ERGIC1 ERGIC2 ERO1A ERO1B ERP44 ERRFI1 ESF1 ESYT2 ETFA ETNK1 ETV2 EVA1C EVL F2RL1 FABP1 FAF2 FAH FAM110B FAM117A FAM13B FAM162A FAM177A1 FAM20B FAM216A FAM221A FAM91A1 FAXDC2 FBXL12 FBXO28 FBXO3 FBXO34 FCGBP FCGR2B FCGRT FCN3 FGA FGFR1OP2 FIBP FIG4 FKBP14 FMNL2 FMNL3 FN1 FNBP4 FNDC3B FNIP1 FNTA FOXJ2 FOXK1 FOXK2 FOXO3 FST FUS FYRD1 G3BP1 GABARAP GABBR2 GABPA GABRB1 GAL GANC GAS2L3 GAS6 GATAD1 GATAD2B GATD3 GBP2 GCA GCSH GDAP2 GDE1 GDF15 GDPD5 GET3 GET4 GFER GGCT GGCX GGN GIGYF1 GINS3 GLI3 GLIPR1 GLIPR2 GLOD4 GLRX GLS GLTP GLUD1 GM2A GMEB2 GNAI1 GNAS GNE GNG2 GNPDA1 GOLGA2 GORAB GOSR1 GOSR2 GP2 GPAA1 GPALPP1 GPLD1 GPR137 GPX4 GRAMD1B GRIA2 GRIK2 GSK3B GSR GTF2A1 GTF2A2 GTF2B GTF2E2 GTF2H1 GTF3C4 GTPBP2 GUK1 H1-0 HACD3 HAPSTR1 HBEGF HDAC9 HEBP1 HERC3 HGH1 HIC1 HINFP HIP1 HLA-DPA1 HLA-G HMGA1 HMGCL HMGN2 HMGXB4 HMOX2 HMX1 HNRNPA3 HNRNPD HNRNPH3 HNRNPR HNRNPU HOOK3 HOXD11 HPS4 HRK HSBP1 HSD17B8 HSP90B1 HSPA14 HSPA4 HSPA8 HSPB7 HTR2B ICE1 IDH2 IDH3A IDS IER3IP1 IER5 IFI30 IFI6 IFT88 IGF2BP1 IGFBP2 IGFBP5 IGFBPL1 IGLL1 IL15 IL1R1 ILF3 ING3 INHBA INIP INO80 IP6K1 IPO11 IPO9 IQCN IQGAP2 IREB2 IRF2 IRF2BP2 IRX5 ISCA1 ISCA2 ISG15 ITCH ITFG1 ITGA2 ITGA7 ITGAM ITIH3 ITSN2 JAG2 JAK1 JAM3 JCAD JDP2 JKAMP JPT1 KANK1 KAT8 KBTBD2 KCNC4 KCNN4 KCTD20 KCTD21 KCTD4 KCTD5 KDM4C KDM6A KHDC4 KIAA0930 KIAA1549L KIF13B KIF1A KIF2A KIF9 KIFC3 KIN KLB KLF12 KLF6 KLHL14 KLHL24 KLHL42 KLHL5 KLHL6 KLRC2 KPNA4 KPNA5 KPNB1 KRR1 KRT18 KRTCAP2 KTN1 KYNU L3HYPDH LAMP5 LARP1 LCOR LCP1 LDHA LETMD1 LGALS14 LGALS3 LGTN LHPP LIAS LIPG LMBRD1 LMCD1 LNX1 LOC389831 LPL LRIF1 LRP11 LRP2 LRP5 LRP6 LRRC36 LRRC40 LRRC49 LRRC71 LSM3 LTC4S LTV1 LUC7L3 LXN LYPD6 M6PR MAD1L1 MAFG MAGEF1 MAN1A1 MAN1B1 MAOA MAP2K3 MAP2K6 MAP3K2 MAP3K20 MAP4K5 MAPK6 MAPKAP1 MAPT MARK1 MASP2 MAT2B MAX MBIP MBNL1 MBNL3 MBP MCFD2 MCM8 MCRS1 MCU MCUB MCUR1 MECP2 MED12 MED13 MED27 MED4 MEDAG MEF2C MEI1 MEIS2 MEX3A MFAP3 MFAP3L MGAT3 MIB2 MICU2 MICU3 MIDEAS MIER1 MKNK1 MLLT10 MLLT6 MLX MMAA MMADHC MMP15 MMP9 MMS19 MNAT1 MOBP MPC2 MPLKIP MPZL1 MRC2 MRPL12 MRPL13 MRPL14 MRPL2 MRPL21 MRPL27 MRPL30 MRPL42 MRPL45 MRPL46 MRPL54 MRPS10 MRPS11 MRPS18C MRPS21 MRPS28 MRS2 MSL1 MST1 MTAP MTF1 MTMR10 MTMR12 MTMR2 MTOR MTX2 MUC5AC MUTYH MXD1 MYCN MYD88 MYL1 MYL4 MYL6 MYOG NAA25 NACA NASP NCAPH NCF4 NCOA3 NDRG2 NDRG3 NDUFAB1 NDUFAF7 NDUFB4 NECTIN3 NEK9 NET1 NETO2 NFAT5 NFATC1 NFATC4 NFIL3 NFYA NHLRC2 NIBAN1 NID1 NIFK NIPAL1 NIPSNAP3A NKG7 NME3 NMT1 NOL12 NOM1 NPC1L1 NPEPL1 NPFF NPTN NR1D1 NR2F2 NR4A3 NRAP NRDE2 NSF NSL1 NSMAF NSUN4 NT5C3A NTRK2 NUDC NUDCD3 NUDT1 NUDT11 NUDT13 NUFIP1 NUFIP2 NUP210 NUP98 OCIAD1 ODR4 OGN OGT OMG OPHN1 OPRK1 OSBP OSGIN2 OSTF1 PAFAH1B1 PAICS PAK4 PAPOLA PAPPA PARL PATJ PCBP2 PCDH8 PCF11 PCGF5 PDCD6IP PDCL PDE4B PDE4DIP PDE6D PDE6G PDIA3 PDLIM5 PDP1 PDS5A PDXK PDZD11 PDZD8 PEBP1 PER1 PER3 PEX5 PFDN6 PFKFB2 PGF PGGT1B PGLS PGRMC1 PHF13 PHF20L1 PHF3 PHLPP2 PIANP PIAS1 PICALM PIGG PIK3R2 PIM1 PIN1 PIP5K1A PITHD1 PKNOX1 PKNOX2 PLAGL2 PLCG1 PLIN5 PLK4 PLN PLPP3 PLXNA3 PML PMPCA PNO1 PNPT1 POGLUT1 POGLUT3 POGZ POLI POLR1A POLR1F POMP POPDC3 POR PPIA PPIF PPM1E PPOX PPP1R10 PPP1R12B PPP1R2 PPP1R3A PPP1R3E PPP1R9B PPP2CA PPP2R3C PPP2R5C PPP6R1 PPP6R2 PPP6R3 PPT1 PREP PRKAA1 PRKAR2B PRKCG PRKCSH PRKD3 PRMT1 PRORP PROSER2 PRP4K PRPF31 PRR13 PRR3 PRRC1 PRRT2 PRSS23 PRXL2A PSEN2 PSIP1 PSMA1 PSMA2 PSMA5 PSMB2 PSMC2 PSMC3 PSMC4 PSMC5 PSMD12 PSMD3 PSME3IP1 PTCD3 PTCH1 PTGDS PTGR1 PTGR3 PTK2 PTP4A1 PTPA PTPN1 PTPN2 PTPN3 PTPRB PTPRC PUDP PWP1 QKI RAB11FIP2 RAB11FIP3 RAB18 RAB1A RAB25 RAB27A RAB40B RAB5IF RABGEF1 RABIF RAD51C RAF1 RALBP1 RALGAPA1 RALGPS2 RANBP6 RAPGEF2 RARS2 RASGRP1 RASSF8 RBBP6 RBM12 RBM17 RBM33 RBP3 RCCD1 RCOR1 RERE RETREG2 REV3L REX1BD RFK RFX7 RFXAP RHNO1 RHOBTB2 RIGI RIOK1 RIOX2 RIPOR3 RIT1 RMDN1 RMND5B RNF111 RNF114 RNF135 RNF139 RNF141 RNF145 RNF146 RNF20 RNF213 RNF6 ROBO1 ROM1 RP9 RPAIN RPIA RPL10A RPL13 RPL31 RPL7L1 RPP30 RPS12 RPS19 RPS21 RPS23 RPS24 RPS25 RPS6 RSBN1L RSRC2 RSU1 RTCB RTF2 RTL8C RUFY2 RUMY2 RUNX1T1 RUNX2 RXRA SAFB2 SAR1A SCCPDH SDAD1 SDC3 SEC13 SEC22C SEC24A SEC24B SECISBP2 SELENOK SEMA4D SEMA4G SEPHS1 SERINC1 SERINC3 SERPINA3 SERPINB8 SERPINB9 SERPINC1 SERPINE2 SERPINH1 SET SF3B2 SFPQ SGMS1 SGO2 SH3D19 SH3GLB1 SH3RF1 SHCBP1L SHROOM1 SIPA1 SLC16A4 SLC1A4 SLC23A2 SLC25A21 SLC25A26 SLC25A36 SLC25A40 SLC25A46 SLC25A51 SLC25A6 SLC26A5 SLC30A9 SLC35A3 SLC35B2 SLC35G2 SLC36A1 SLC38A2 SLC46A1 SLC47A1 SLC6A13 SLC71A1 SLC71A2 SLC7A1 SLCO4A1 SLF2 SLITRK2 SLITRK3 SMAD7 SMARCE1 SMC1A SMC3 SMC5 SMG7 SMG9 SMOC2 SMOX SMU1 SNAPC2 SNIP1 SNRPD1 SNRPD3 SNX1 SNX10 SNX12 SNX3 SNX5 SOCS3 SORBS2 SOX12 SOX4 SP3 SPAG9 SPART SPATA33 SPHK1 SPIN1 SPON1 SPRED2 SPRY4 SPSB3 SPTLC1 SPTLC2 SQOR SREK1IP1 SRGAP2C SRP9 SRR SRRT SRSF11 SRSF4 SRSF5 SSBP3 ST3GAL6 STAM2 STAT5B STC2 STK17A STK24 STK4 STRBP STRC STT3B SUCLG1 SUMO1 SUPT6H SUPV3L1 SV2B SVBP SYAP1 SYNCRIP SYNGR1 SYPL1 SYTL3 TAF11 TAF1B TAMM41 TASOR TATDN3 TBC1D10B TBC1D17 TBXT TCEAL9 TCP11L1 TEAD4 TENT5A TERF1 TES TEX10 TEX264 TFDP2 TGFBI TGIF2 THAP9 THEM4 THOC2 THOC3 THRAP3 TIAL1 TIMM10B TIMM9 TIMP2 TIRAP TK2 TLR4 TLX1 TM9SF2 TM9SF4 TMCC1 TMED4 TMED5 TMED8 TMEM108 TMEM139 TMEM158 TMEM165 TMEM167B TMEM168 TMEM18 TMEM184B TMEM205 TMEM245 TMEM248 TMEM254 TMEM259 TMEM38A TMEM42 TMEM50B TMEM59 TMEM9B TNFAIP3 TNFRSF25 TNFSF10 TNPO1 TOLLIP TOMM40 TOR1AIP1 TOR1AIP2 TOX TP53BP2 TPMT TPP1 TPR TPST1 TRA2A TRA2B TRAF6 TRAFD1 TRAM1 TRAPPC2L TRDMT1 TRDN TRIB1 TRIM13 TRIM27 TRIM31 TRIM33 TRIM4 TRIM69 TRIO TRIP4 TRIP6 TRIT1 TRPC6 TRPM4 TRUB1 TSC22D1 TSLIG1 TSPAN12 TSPAN31 TSPO TSPOAP1 TSR2 TSSK4 TST TTC17 TTC28 TUBA1A TUBA4A TUBB2B TXLNA TXNDC9 TYW5 U2AF1 UBA3 UBD UBE2A UBE2D2 UBE2G1 UBE2K UBR1 UBXN2A UBXN7 UGGT2 UGT8 ULK3 UNC50 UPF1 UPF3A UPP2 UPRT UQCR10 UQCR11 UQCRFS1 URM1 UROD USF3 USP15 USP21 USP22 USP25 USP34 USP36 USP38 USP4 USP42 USP47 USP5 USP6NL USP7 USP8 USP9X UTP15 UTP3 UXT VAMP2 VAPA VIRMA VKORC1L1 VMP1 VOPP1 VPS26A VPS35 VPS35L VPS4A VPS52 VSTM4 VTA1 WBP11 WBP1L WBP2 WDR1 WDR3 WDR33 WDR37 WDR43 WDR64 WDR72 WDR73 WHR1 WIPF2 WIPI2 WTAP WWC3 WWP1 XPC XPNPEP1 XPNPEP3 XPO7 XPR1 XRCC1 XRCC5 XRN2 YBEY YJU2 YLPM1 YME1L1 YTHDF2 YY1 ZBTB10 ZBTB11 ZBTB4 ZBTB44 ZC3H14 ZC3H7A ZC3HAV1 ZCCHC17 ZCCHC4 ZDHHC16 ZDHHC17 ZDHHC4 ZDHHC6 ZEB1 ZFAND6 ZKSCAN1 ZKSCAN5 ZMYND8 ZNF106 ZNF124 ZNF146 ZNF189 ZNF197 ZNF217 ZNF219 ZNF232 ZNF25 ZNF250 ZNF251 ZNF254 ZNF280B ZNF287 ZNF337 ZNF354A ZNF407 ZNF433 ZNF451 ZNF468 ZNF471 ZNF507 ZNF512 ZNF513 ZNF516 ZNF532 ZNF557 ZNF566 ZNF585A ZNF609 ZNF616 ZNF639 ZNF644 ZNF652 ZNF672 ZNF691 ZNF711 ZNF740 ZNF764 ZNF785 ZNFX1 ZPBP ZSWIM8 ZUP1
